Source: Rummagene, which extracts columns of genes from supplementary tables. Genes are given as human symbols even where the study used another organism, and not in the table's order.

Genes (21): SRPX2 CD163 TCIM LTF PTX3 GPX8 TNFAIP6 CCNB2 POSTN RBP1 HOXA5 COL3A1 IL13RA2 F13A1 SERPINE1 NNMT ANXA1 SERPINA1 CLEC5A MOXD1 PDPN
Column: DataSheet1.docx-1-GENE_A
Caption: Click here for additional data file

Genes (21): GABRG2 SYT4 CALN1 ZNF488 SELL SPHKAP CA10 F5 NOG ERMN SNAP91 CACNG2 SUSD5 CRTAC1 GABRB3 SCN3B LUZP2 VSTM2A CARNS1 GPR17 INA
Column: DataSheet1.docx-1-GENE_B
Caption: Click here for additional data file

Paper: PMC9047542
